Gene lists read by software from the paper's tables and supplementary files (Rummagene). Names were converted to human gene symbols, whatever the organism studied; row order is not kept.

Genes (7): TP53 BRCA2 BRCA1 STK11 PRSS1 ATM PALB2
Column: v1.xml-Table_1-Gene

Paper: PMC13801811
